Paper: PMC3037976
Source: Rummagene, which extracts columns of genes from supplementary tables. Genes are given as human symbols even where the study used another organism, and not in the table's order.

Column: v1.xml-Table_2-EncodingGene1
Genes (6): CHMP2B CSNK1D CTSD LAMP1 MAP1LC3A SQSTM1
